Paper: PMC7008530
Source: Rummagene, which extracts columns of genes from supplementary tables. Genes are given as human symbols even where the study used another organism, and not in the table's order.

Column: 12872_2020_Article_1374.nxml--Gene_Symbol
Caption: human AAA, we performed the high-throughput sequencing to identify the dysregulated circRNAs. In total, 1**3**  The top 20 dysregulated circRNAs in AAA group compared with control groupHIST1H4ERPPH1FNDC3BRBM23UBXN7CDYLATPAF2GNB1EIF2S2ADPGKPHEXSATB2LRP11SCRIBPLEKHG4BHMGA2DIAPH1KANK2
Genes (17): KANK2, CDYL, ATPAF2, SATB2, DIAPH1, EIF2S2, H4C5, PLEKHG4B, ADPGK, PHEX, HMGA2, FNDC3B, LRP11, UBXN7, GNB1, SCRIB, RBM23
